Paper: PMC4129242
Source: Rummagene, which extracts columns of genes from supplementary tables. Genes are given as human symbols even where the study used another organism, and not in the table's order.

Column: 11060_2014_1474_MOESM9_ESM.doc-0-Protein_ID
Caption: Supplementary material 9 (DOC 154 kb)
Genes (66): ACOT7, ACTR1B, ALDOA, ATP6V1B2, ATP6V1E1, CAT, CCT6A, CKB, CKMT1A, CLIC1, CRYM, DCD, DDAH1, DPYSL2, GDI2, GFAP, GLUL, GNB1, GOT1, GPD2, GRB2, GSTO1, GSTP1, H4C1, HPRT1, HSPA5, HSPA8, HSPB1, HSPD1, IDH3A, INA, LASP1, MAP2K1, MBP, NAPB, NAPG, NDUFS3, OXCT1, PAFAH1B2, PDIA3, PDXP, PEBP1, PGAM1, PHGDH, PITHD1, PRDX1, PRDX3, PRDX5, PSAT1, PSMB7, PSME1, PSME2, SEPTIN11, SNCG, SOD1, SRI, STMN1, SUCLA2, TAGLN3, TPI1, TUBB2A, TUBB2B, TUBB4B, UBE2N, UCHL1, VDAC2

Column: 11060_2014_Article_1474.pdf-1-continued
Genes (32): ACOT7, ACTR1B, ALDOA, ATP6V1B2, ATP6V1E1, CAT, CCT6A, CKB, CLIC1, DCD, DPYSL2, GNB1, GPD2, GRB2, GSTO1, GSTP1, H4C1, HSPA5, HSPA8, HSPB1, IDH3A, PDIA3, PEBP1, PGAM1, SEPTIN11, SNCG, SRI, TAGLN3, TPI1, TUBB2A, TUBB2B, UCHL1

Column: 11060_2014_Article_1474.pdf-2-continued
Genes (12): CKB, DDAH1, GLUL, LASP1, MAP2K1, PAFAH1B2, PEBP1, PRDX1, PRDX5, PSMB7, SOD1, SUCLA2
